Gene lists read by software from the paper's tables and supplementary files (Rummagene). Names were converted to human gene symbols, whatever the organism studied; row order is not kept.

Genes (15): PRKAG1, RAB10, MAP2K1, PDPK1, RHOA, STK4, STK3, MAP2K6, PKN2, RIPK2, ULK3, PRKD3, MAP4K4, STK10, CDK2
Column: pone.0007454.s006.xls-EB-Unnamed_4
Caption: list of predicted targets for each experiment using each analysis method is given in **Table S1**  Small-molecule target identification. This table contains lists of target proteins inferred in each affinity pull-down experiment. The 3 first pages each present the results from 1 of the analysis methods described in our study. For each experiment (listed in the first row), we provide a list of proteins identified as targets, followed by 2 columns of binary numbers listing whether the protein is a known target or a secondary interactor, followed by a “Notes” column annotating any additional evidence suggesting that an unknown target may in fact interact with the tested small-molecule. The fourth page provides a summary of the results of each analysis method, with predictions evaluated with respect to our lists of known targets.(0.07 MB XLS)  Click here for additional data file

Genes (29): PRKAG1, TBK1, CDK2, RPS6KA3, MARK2, FER, PRKD3, CDK5, CAMK2G, MAP4K4, PRKCD, HPRT1, STK3, PKN2, PRKAA1, PDPK1, STK4, MAPK8, PRKACA, ARF1, MAP2K2, CDC42BPB, NQO2, PRKAR1A, AURKA, GAK, RAB10, CAMK2D, RPS6KA1
Column: pone.0007454.s006.xls-EB-Unnamed_8

Genes (45): OSGEP, CAMK2D, CCNB1, PHKG2, GAK, AAK1, MAP4K4, CAMK2G, TP53RK, RPS6KA1, PHKB, MAPK1, PRKAR2A, TBK1, RIPK2, GSK3A, STK3, MAP2K2, MAP2K1, AURKA, RPS6KA3, PRKCD, PDPK1, PRKAR1A, MAPK8, PRKACA, PRKD3, PRKCI, MAP2K6, MARK2, NQO2, PKN2, IFI16, CDC42BPB, GSK3B, STK4, PRKACB, ULK3, PRKAA1, PRKCA, IRAK4, CDK5, FER, TPRKB, CDK2
Column: pone.0007454.s006.xls-EB-Unnamed_12

Genes (42): MAP4K4, PHKG2, AAK1, RPS6KA3, FER, PDPK1, CSNK2A1, CCNB1, MAPK1, MAPK9, CAMK2G, CDK2, PRKD2, PHKB, MAP2K6, PRKAR1A, CAMK2D, PKN1, PKN2, PRKCI, TBK1, GSK3B, GSK3A, OSGEP, STK3, PRKAR2A, MAP2K2, MAP2K1, PRKAA1, MARK3, MARK2, PRKCA, STK4, CDC42BPB, TPRKB, TP53RK, NQO2, CSNK2A2, ULK3, CDK5, PHKA2, RIPK2
Column: pone.0007454.s006.xls-EB-Unnamed_16

Genes (9): RIPK2, CSNK1A1, SACK1G, MAPK14, MAPK9, GAK, GSK3B, TGFBR1, CSNK1D
Column: pone.0007454.s006.xls-EB-Unnamed_20

Genes (35): VDAC2, RAB1B, FTO, PRKDC, BBX, AARS1, RTCA, TNPO3, TRNT1, ZC3H18, PRDX1, TXN, RAB10, ENO1, CSTB, SERPINH1, LDLR, PTGES3, SERPINB6, PAICS, MSH6, RHOA, ANP32E, CDK13, SEC61B, SERPINB1, HPRT1, GDA, TXNRD1, ANLN, PDIA6, MTPN, ARF1, SET, LSG1
Column: pone.0007454.s006.xls-Blagoev-Predicted_targets_1_5_ratio_threshold

Genes (71): GEMIN5, NME1, GCLC, RAB10, PRKCD, PAICS, PARK7, PRDX1, MAP2K1, ACTA1, ANXA2, CPS1, ASNS, RHOC, MAP2K6, FER, IPO11, ARF1, MAP4K4, TNPO1, CSTB, ANLN, HNRNPUL2, PRKD3, AURKA, RAN, MSH6, PLS3, RAB1B, STK3, TXNRD1, PRKDC, MCM5, XPOT, MTPN, RNPEP, TXN, TRNT1, VDAC2, MAP2K2, UBA1, CDC42, SERPINB1, PDPK1, ULK3, GDA, CFL1, LDLR, IGHMBP2, PRKAA1, PTGES3, RPS6KA3, SDHA, PRKAG1, TBK1, SERPINH1, GSR, STK4, GAK, PRDX2, RIPK2, PKN2, ENO1, AARS1, CBS, SERPINB6, HPRT1, ANP32E, RHOA, CDK2, STK10
Column: pone.0007454.s006.xls-Blagoev-Unnamed_4

Genes (44): TUBB2A, TXN, PRKAG1, PRKAR1A, CAMK2D, ANP32E, CIT, PRKAA1, MCM7, MAPK8, BBX, PKN2, CSTB, MAP2K2, CDK5, CAMK2G, AURKA, RAB10, ENO1, PTGES3, POLR3A, GSR, PRKD3, VDAC2, PRKCD, RPS6KA3, AARS1, RPS6KA1, CDC42BPB, PRKDC, MARK2, STK4, MAP4K4, GAK, NQO2, STK3, ARF1, FER, PDPK1, CDK2, HPRT1, PRKACA, TBK1, CFL1
Column: pone.0007454.s006.xls-Blagoev-Unnamed_8

Genes (44): PRKD3, PRKACA, TBK1, STK3, PHKB, CAMK2G, AAK1, PRKAR1A, TP53RK, CDK2, MAPK8, GSK3B, PRKAR2A, FER, GSK3A, TPRKB, CDK5, CDC42BPB, USP7, NQO2, MAP2K6, PRKAA1, PRKCA, MARK2, PRKACB, PHKG2, IRAK4, CAMK2D, ULK3, PDPK1, RIPK2, PRKCD, OSGEP, CCNB1, RPS6KA1, RPS6KA3, MAP2K1, PRKCI, MAP4K4, AURKA, GAK, MAP2K2, STK4, PKN2
Column: pone.0007454.s006.xls-Blagoev-Unnamed_12

Genes (45): PHKB, STK4, PHKA2, CSNK2A2, TP53RK, PDPK1, GSK3A, IRAK4, PHKG2, RIPK2, MAPK9, PKN2, CDC42BPB, NQO2, CDK2, GSK3B, PKN1, PRKAR1A, OSGEP, RBM4, PRKD2, RPS6KA3, NOB1, TBK1, CDK5, ULK3, PRKAR2A, MAPK1, MINK1, PRKAA1, CCNB1, MAP2K2, MAP2K1, MARK3, MAP4K4, CAMK2D, CAMK2G, STK3, TPRKB, PRKCI, PRKCA, AAK1, FER, MAP2K6, MARK2
Column: pone.0007454.s006.xls-Blagoev-Unnamed_16

Genes (16): ENAH, CSNK1A1, MAP7, MYH9, SACK1G, DIAPH1, NOP58, RIPK2, MAPK9, TOP2A, MAPK14, TGFBR1, MAPKAPK2, GSK3B, GAK, CSNK1D
Column: pone.0007454.s006.xls-Blagoev-Unnamed_20

Genes (5): ALG5, SRP68, USP24, HEATR5A, COPG1
Column: pone.0007454.s006.xls-Blagoev-Unnamed_24

Genes (5): MAP2K1, CAMK2D, PRKAR1A, STK3, TBK1
Column: pone.0007454.s006.xls-Normal-Unnamed_12

Paper: PMC2759080
